Paper: PMC11733218
Source: Rummagene, which extracts columns of genes from supplementary tables. Genes are given as human symbols even where the study used another organism, and not in the table's order.

Column: 41467_2024_55761_MOESM3_ESM.xlsx-SD1_Main_exome_assocs-Unnamed_1; 41467_2024_55761_MOESM3_ESM.xlsx-SD2_WLM_maternal_vs_fetal-Gene; 41467_2024_55761_MOESM3_ESM.xlsx-SD9_PheWAS-Gene
Genes (9): ACVR1C NRK PPARG ADAMTS8 INHBE NYNRIN NOS3 PAPPA2 IGF1R

Column: 41467_2024_55761_MOESM3_ESM.xlsx-SD3_Sexual_dimorphism-Gene
Genes (8): ACVR1C PAPPA2 PPARG IGF1R INHBE NYNRIN NOS3 NRK

Column: 41467_2024_55761_MOESM3_ESM.xlsx-SD4_deCODE_replication-Gene
Genes (8): NRK PAPPA2 ACVR1C NOS3 INHBE IGF1R ADAMTS8 PPARG

Column: 41467_2024_55761_MOESM3_ESM.xlsx-SD7_Exome_assocs_at_GWAS-gene
Genes (9): PTEN SKP2 LMNA PLCE1 PLAG1 HGS CDK6 PAPPA PHF19
